Paper: PMC4928895 (part 3 of 3)
Source: Rummagene, which extracts columns of genes from supplementary tables. Genes are given as human symbols even where the study used another organism, and not in the table's order.

Column: ff6adb836d44e655343de1c73869e007_Tabe_S6_ER-PR_ChIP_PRandPR-_ERPR-Complexes_AllAnnotated.xlsx-ER_R5020-only-SYMBOL
Caption: http://advances.sciencemag.org/cgi/content/full/2/6/e1501924/DC1
Genes (2251): PRDX6 VOPP1 PPIH WNT7A KLHDC4 SLC45A4 KAZALD1 FXR1 INSM1 SNX22 NPLOC4 DHX35 CPM TXNRD1 NINJ2 FAM209B NIPAL4 CITED4 RIPOR3 ATP5F1D PHTF2 DYNC2I1 SPA17 HSPB1 OSTN FBLN5 FGF3 IPO9 PTGIS EIF3M GSDME ERCC5 RUBCN NCK1 GRAPL DLGAP4 DLX3 ICOSLG IQCE TMEM126A TMEM121 CSNK1A1 WHRN PEDS1 SKIDA1 CDKL1 FAM204A LEO1 PEX5L CDNF ZNF347 ETV5 CLMN CCDC125 DMRT1 GPHN SRXN1 PMF1-BGLAP MUC12 BAZ2A RAB20 LAMP3 NBAS MYOF TP53I11 COMMD9 EGFR ASTN2 CRY2 ZNF155 YAP1 TARS3 PDCL2 ARHGEF26 ECHDC3 WNT11 ISCU PILRB BCAT2 SRCIN1 DUX4 VRK1 FOXL2 ZWINT NCKAP5L TBC1D4 TYW2 FMN1 CRCP HES1 MTURN R3HCC1L MPG FOXS1 ROBO3 TG SPIRE2 DIAPH1 DERA PDK4 BTF3 GOLGA8O PGS1 SULF2 SFXN1 SOX13 PHACTR1 NEK2 KIF21B DAD1 VKORC1L1 UBE2J2 PHF20 TBK1 DTX2 SNORC ARL4D FOXL1 PRSS36 CNTN1 PPP1R2B CEP192 POTEA MMP8 KIAA1755 TMEM207 KCNT2 PXDNL GRINA PDIA4 MSI2 ATG101 PDE4DIP SYNPO CHRNA6 SIX1 MAGEF1 FETUB RASA4 ALG10 KRT7 DPP10 ANAPC15 BMP2 FOXD4L5 DNAJC5B UQCC1 NPY4R TECTA ERCC1 STC2 FAM25C SOX4 LRRC27 ADGRD1 SENP2 MGAT3 IRF4 GSC MICAL2 IL4R SOS1 MCC MLXIPL CHIT1 ATM STXBP6 CD5 SSRP1 FAM133B GNPDA1 VPS45 UBQLN4 LCN12 DAGLA MANF TTC39A TXNRD3 TRO POGK ERICH1 UPP1 VGLL4 STYXL1 HSFY2 SCAND3 PCNX1 NUPR2 NUP42 UAP1 TMEM135 SPRED2 TESC ATG16L2 GDPD1 C14orf132 PIGG ISCA2 TAOK1 AOPEP C1orf115 CPQ CFAP298 BMPR1A ZNF839 SPTBN5 IL31RA CYP11B1 STOM CUEDC2 ST8SIA4 SRSF1 SPG7 SEMA3C CLIP2 ACTN1 C5orf15 MADD SACK1A KLHDC10 RNF214 SLC25A47 RNF144B TRIM8 PAWR ACAD9 TRAP1 ELOC CTTN GPR12 VPS8 ZHX2 CD59 ARHGAP42 LPP STAG1 JAG2 MUS81 MYL9 TESMIN PTPRD CSNK1G3 TRAPPC9 C9orf152 TMEM250 FOXN1 PRDX5 FAM13C KRT78 ENSA GRK2 ABTB2 SLCO1B3 CDC123 KREMEN1 TRA2A TMCO1 OPA1 CIBAR2 FAM153A PIGZ GTSF1L IL9R B3GNT5 RPS29 TALDO1 SETX CHRNB1 ZNF281 ABCC1 TIPE1 STT3A MYO10 ZNF716 CCM2 FER1L6 OASL NFRKB CFAP418 SOX17 UBE2E1 PCDHGA3 PCCA UBTFL1 MTMR4 YWHAZ ASPRV1 CLDN11 ACSS1 SLC45A1 ARL6IP4 ABCC5 CLDN25 IFRD1 CD6 PLS3 PTTG1IP AGR3 MYBL2 ZFAND3 NOS1 PTPN1 LCN15 PIWIL1 SERF1A UNC5D PXDC1 COLEC10 PRDM14 RBSN UNCX LY6E SAMD7 ZNF83 THNSL2 ABHD2 XIRP1 SPATC1 COX7C RREB1 POLR3A ELN MOGAT2 CAMK2N2 SHQ1 PLA2G4A CNTN5 BICC1 PSMD2 CHN2 UNKL NKD2 SOX2 SMN1 RHD ZNF516 CTDP1 CTDSPL MMD2 NFATC2 C2CD2 NDST1 KTN1 CSNK2A3 RAPGEF3 HINT1 COL22A1 PREX2 TNFSF10 KLHL35 AVPR1A PABPC1 TSPAN17 NOC3L SC5D ZNF107 AURKAIP1 GPR160 BLCAP ARL15 KRTCAP2 PPP3CB DYNC2LI1 PFKP PRKAR1B DDX17 MROH5 CNNM3 RPL35A ZXDA KRT15 LAPTM4B SMN2 SLCO4A1 NOL11 ZNF696 CCN4 VARS1 GPR151 HNF4G BIRC3 NDUFV3 P2RX4 TRAPPC2L AXIN1 HMHB1 PRKCI GSE1 ZBTB47 PPIP5K2 CATSPERB RUMY2 LRRTM4 HYDIN RBM12 CFAP126 KLHL6 TRIB2 IZUMO1R RBM38 PDPR CELF1 MAX PACSIN1 MPZL2 TRABD2B RILPL1 CFAP47 DYNC1I2 TUBB GTF2A1 IFIT3 IL1RAP PHF8 TMEM126B XRCC2 CTSL NRN1 ZBTB7B SNPH FBXW4 SLC15A3 FSCN2 BCL2L1 PLEKHG7 S100P HNF1B CLCC1 C1orf21 ZNF721 MGLL KLF6 SPRY4 KATNIP BMS1 POLD4 ARHGEF35 EIF5A2 TPPP3 PGM2L1 HS6ST1 SACK1D ATP9A COTL1 GADD45B MBLAC2 SERPINA9 MB21D2 HMG20A MTCL2 KIF4B PCIF1 PUF60 SEC22B MYT1 WAPL KIF26B MYEOV FBXL18 CHFR UBE2G2 FJX1 LRFN5 NDUFC2-KCTD14 PHACTR3 EFHD1 LRCH3 KLF10 NUMB KCNH8 MRFAP1 MAP1B PTPN23 C16orf95 ACAP2 MNS1 EPS15 GAB2 ASB3 SNRPA SLC36A3 PCDHB7 SLTM UTP23 DGKG CDC45 P4HA2 TMEM44 DIPK2A ZMYND8 TNIK NKX2-3 COMMD7 KCNF1 SSBP2 ZNF875 CCAR1 BRIP1 LINGO1 ATP6V0A2 KCNG4 APBA2 IRF8 INHBA POLN PTP4A3 RGS3 ERH EVPLL HTR3B TMEM270 LGALS3 NUDT5 SYT12 MIEF2 HNRNPK FNTA ANXA8L1 LRIG3 ZDHHC11 UCP3 POLR2J3 AUH BAGE3 DLG1 CROCC NCF1 RCOR1 RPS15A CEP76 KMT5B MELK MED20 POU6F2 H4C12 STAM ADCY1 CXXC5 CLDN4 ZNF710 SRPK2 SDF2 PLSCR5 GPR84 GOLGA6B KDM2A CRABP2 VWA5A PDP1 MAP4K4 ATAD1 TAOK2 CRYBG3 IRX3 ABHD14B DYNC1H1 PRICKLE1 EPHA2 CCNK SLC23A2 HDAC11 KCNMA1 DISP3 LRMDA CLXN TRPS1 UNC79 TSPAN9 ADRB3 MRGPRF AHCY B3GAT1 PTPRK BDKRB2 ALG1 HCN1 TPPP EHMT1 KIRREL3 GALNT9 LRRC42 TBL2 OS9 VSTM4 CALML5 CSE1L PPP4R3B CCNO OPRK1 COL27A1 RPS14 RBPJ TNK2 CLPTM1L SLC7A5 SLC36A1 BLTP3B CRPPA MYH14 NEU3 CREB3L1 ADRM1 ACBD6 RIN3 WFS1 CHD7 COL18A1 EMC10 PAK2 ADIPOQ RLN2 GRIK3 RICTOR DAND5 DCPS NCAM1 MCCC1 RCL1 MYO7A PPP6R3 FKBP5 KIF18B DRGX KCTD21 ADRA2C TSFM EPHA3 SFXN4 RRP12 SYNM FAM180B MACC1 FHOD1 IER5 GPR20 LSM3 OR2T1 PRKCZ OR10G7 TTLL9 LITAF DIP2C CRIP2 SUMO2 RTP1 ADAMTSL4 SPATC1L YTHDF2 SNAPC5 VPS37C FGFRL1 MAFA CHLSN DEPDC1B NUDT3 HSPA1B FANK1 BIRC5 KAZN RIMS4 ESCO2 ROBO4 RPL39L SHLD1 KRT37 SDK2 CNTNAP3 ATP13A5 SENP5 DTNBP1 CASC3 ERCC6 CD180 MTHFD1 SPRY3 NUP160 ZSCAN5A C9orf43 UBALD1 UBR5 PPWD1 HDAC7 SMC4 HCN3 ANKRD55 UGT2B4 PICALM KLRK1 SATB1 DMXL2 NBR1 FCGR1A RARG NCEH1 MSRB1 NAA11 JHY GATAD2A CHRNA4 IBTK FAM9C ANXA1 SGK3 TPTE MELTF PCMTD1 SSR2 KDM4B ASAP1 ATRN FAM110A TGFB1I1 CHRDL2 PFDN1 BMPER ZNF16 XBP1 SLC7A8 EEPD1 CCSER2 DAGLB SCFD1 RPL6 UBASH3B CGREF1 MLXIP ATP5MJ PTPRJ FAM131A CEP170B PTGER2 METTL9 ADD1 GAS2 HSPA8 ZFYVE1 SLC48A1 FOXA2 HYCC1 PRXL2A CDC42BPG CPA6 CHEK1 KRR1 DCAF8 KLHL38 RSPH1 ASB13 HSP90AA1 PPIA OR4F29 TFAP2C TP53TG3B SH2D4B LTBP3 TMPRSS13 MYCBP2 CIART PADI4 PSPC1 HEATR5B THBS3 TMEM60 CCND1 PRDM9 LRP1 NTN5 FGF12 NCS1 PDE5A ARHGAP32 CLMP SYNRG YWHAG EBF1 HTR3E USP6NL NUDT14 PDE2A TBC1D13 POM121 FIMP1 KCMF1 OTUD7A SELPLG APBB2 ZMAT2 ADCYAP1R1 RASGEF1A FBLN1 PKHD1 KLC1 AK7 TCF7L2 E2F3 THG1L PRR15L TAF2 FBXO45 SLC24A4 PLCH1 THOC5 SLC38A2 NUMA1 C1QL1 MGAT1 SLC2A10 OTOGL CDCP1 CAVIN1 CCDC15 AP3M2 SRRM2 COL14A1 BAHCC1 SLC13A3 MRFAP1L1 AGO2 NCOA2 USP17L19 PKNOX2 MRPS14 MYOM2 UPK3B DACT1 MSI1 EMP2 GRB7 PMEPA1 PLD1 SMIM15 HNRNPH3 PHC3 PLAAT4 CAPN2 SLC4A9 KCNQ2 ING1 GRAMD1B PACS1 CKB MBTPS1 FNDC3B FOS SPEF2 SS18L1 CAPSL SECTM1 CARD11 ANKHD1-EIF4EBP3 PIGX PYDC2 ZNF623 ADPRHL1 KMT2C AGBL1 TEAD3 POC5 SSC4D ZFYVE26 PTER SPIN4 KLHL24 OPCML ROCK1 ANKRD46 TAF1C BARX2 MRPL21 FAM107B MSX2 TAFA2 SNTA1 ZDHHC23 PLAG1 PHF19 STK40 TAC4 AGBL2 BCL11B STMN3 SAMD4A SERPINA10 TMEM94 COQ5 IRX4 USP2 BDNF EMB SSX1 RNF213 MARK2 RALY ANKRD13A ITCH TOX GPBP1 ATAD2 NRARP RPH3AL FAXDC2 IGF2BP2 RPS3 GDPD5 SMAGP S100A10 ANXA2 ADGB PPFIA2 ADA C18orf54 NPEPPS TMEM45B HERPUD2 GPR37L1 ZNF74 PSMD5 TENM4 ZNF91 GANAB NCOR2 MTSS1 BACE1 ST6GALNAC1 CPT1A RNF208 KRTAP21-2 NOPCHAP1 NRIP1 IFT52 GOLGA6C EYA2 VIPR1 MIMS2 IGFBP3 ACSL3 HNRNPF SLC32A1 MLLT10 PATE4 MARF1 GOLGA6D NRBP2 ZBTB40 HECTD1 VSIG10 TUBA1C ZNF512B TOMM7 PIP4K2B KAT6B PPP2R5C DGAT1 PNPO FAT2 BPNT1 TNS3 PAN2 ITGB8 KRT80 PIK3CB PCGF5 ACAD8 YTHDF1 KGD4 GBE1 TAOK3 GJD4 LHPP ZNF707 CFAP68 SYK TNIP1 ULK4 CREG1 FMO5 GATA3 FOXC1 ZFP90 TPRA1 SLC41A1 CLEC18B SSUH2 CLEC18C NRG3 NIM1K CSNK1G1 C16orf82 ADAD2 MKRN2 TUBB8 EI24 SLC39A4 TMEM61 ACHE TMEM72 AKAP5 ATP5F1B NOCT FGF9 DIP2B CYB5D2 DENND5B MORN3 DIDO1 PBX1 PGLS CCDC88B ZFHX3 PITRM1 LPA DSCAML1 SLC35C1 CAMSAP3 GRM4 GPER1 IRF1 YKT6 INCENP SNRNP35 ZFYVE21 BMP8B WDR73 ANKRD33 FADD ZNF860 MDK TOMM20L ZNF254 EIF3J SMG1 KCNK2 TCHP CLTB LPCAT1 SMCO1 ST14 YEATS2 TFRC TPO VAC14 DYNC2H1 STK3 TMEM63C GOLGA6L6 TSNARE1 FXYD2 MLKL ZFP36L1 FOXA1 ADK USP48 CAMK2G PCNA GPATCH2 FNDC9 NCALD DYNLT2B ZDHHC16 DHX34 HUNK CELF2 CACNA2D4 CHRM1 PAX2 DAB2IP RPTOR ALLC PRPF6 PEX14 P4HA3 RGS18 CSTF2T CTTNBP2NL LCMT1 MLH3 CHRD NANP AQP9 C1QTNF4 TSEN2 ATP13A4 PGP CSMD3 RAD9A KIF5C TPCN1 NFIL3 LRRC14 DENND3 FBXL20 CDON COL23A1 PABPC1L SEMA3D ZDHHC22 PAG1 ENPP2 CHRNA9 OR9K2 SYPL1 AP1M1 BNIP1 SMIM26 KCNH1 NAALADL2 DRC12 MAPRE1 UNC93B1 ARSA PLEK2 ZMIZ1 C14orf180 GOLT1A TCIM TARP FADS2 TMEM109 MEFV DCAF5 EED RFC4 POMZP3 ADSS1 ARHGAP1 KCNJ5 CTAGE1 MAP2K1 ARHGEF37 ELOVL5 PLA2G10 PLCE1 CCDC85C AKNA ZBTB43 SIK1 ITPR2 SRRM3 GK XXYLT1 CNP CD44 C1QTNF3 NPRL3 LMLN TOB1 MUC4 SLC29A2 FOXO3 PDE7A KCNMB2 DNAJC14 PLAU ATP2A2 EDEM2 GTF2IRD1 STIP1 CSPP1 RPRD1B RFX5 GOLGA7B NDUFAB1 RASA3 ZNF718 BDH1 RAB11FIP1 TM4SF4 BUD13 GSDMC ZNF680 FBXL2 NECTIN3 GHSR STX3 VPS13C ZBP1 RFX3 SPATA16 EDEM1 OR2AE1 HTR3D KAT6A FDXR GAB4 GPAT4 AUTS2 FASN RSF1 TPX2 ZNF92 F5 CNGB3 ZMYND11 NRROS GSTZ1 C20orf203 LPXN SRMS CEMIP2 PARD6B PIEZO1 DCDC2 HIPK3 GLB1L3 UBXN1 SIN3B SHANK2 AHRR OR4C46 PRPF18 WNT8B SLC17A8 OSBPL8 CACNA1B MCM3 ACER3 CLK3 RIPK1 THEM6 POLR3B PDP2 TXNDC2 DCLK3 KPRP SLC37A4 ANK1 DERL1 RBM25 ZBTB44 OXTR CLN3 ZNF517 CHD1L SUN1 CRIM1 CDK5RAP1 TAMM41 APOD STAT3 EEA1 USP10 NOC4L VSTM2A PGAM1 POMT2 TNRC18 ZFAT BSX OGDHL KCNIP1 SLC44A2 PCDH1 PLEKHG3 PHF14 POLR3G FOXRED1 ATP13A3 MAGEB16 LARS2 TBC1D31 ZNF234 TBC1D12 ADGRA2 OPRL1 ALDH3B1 ZNF217 SRGAP2 ARC FRS2 ZFAND2A PPP4C EDN3 OGG1 GP5 MAP3K14 TBCEL DGCR6 E4F1 CA13 TRIM32 AGAP5 PARD6G ST3GAL4 COMMD5 SPTB RDH5 PLA2G1B TAF3 ZNF562 ABCA13 DNAJC12 PLCG1 MS4A8 TLL2 TEX22 ADARB1 HHAT LIFR TNFSF8 TGIF2LX RAP2B RIPOR2 KLF13 PCCB NOL4L XKR3 COX8A CDKN3 GALNT10 SLC39A1 STK31 RABGEF1 ZFP37 DUSP10 HEXB ITPK1 CDYL PREX1 PLET1 IKBIP TMEM212 TTC9 VWCE ZDHHC19 ZNF629 CHKA BMP4 USP17L11 NSD2 ADAP1 BANP PCDHB6 CWH43 FRA10AC1 UQCRB HELZ2 ATP6V1H SLC6A6 KLHL36 SPATA2 NOTCH2 CD83 AP2A2 ARHGAP22 SKIL ESRRG APCDD1L EPB41L1 ACTR3C ATP9B CCDC88C TM7SF2 ZFP64 SEC62 RPH3A CCDC179 PRKCH FLYWCH1 PTPN20 TTLL12 ATXN2 RPL22L1 SLC37A2 RTP5 CNOT3 TRIM48 EIF4G1 ZMAT3 SFSWAP LHX5 EHHADH DGKZ CLEC16A SREK1 FAM135B MAP6D1 SOCS4 ARHGAP19 WDR81 NDE1 CD7 ZMAT4 PLEC U2AF1L4 CAMK2A PRRC2B BEGAIN PRR15 SAXO4 TBC1D8 PTK2 CBFA2T3 CASTOR2 SIPA1 MED13 CPEB4 CDCA7L MPEG1 EGLN3 ZNF335 CTSH GRAP FAM111A PTK7 ZDHHC7 C17orf67 RHOB NECTIN1 ERLN GPM6A TAX1BP1 IGF1R TOB2 SERPINA6 NIBAN2 GPN3 PDHX ACTL6A GPR142 NIPSNAP2 PLAAT2 ZNF727 BRF2 PPP1R2 DCAF12L1 TACC1 CLEC9A TRIM61 ACTRT3 SEC14L1 VEGFA SETD1A ABCB1 CLDN14 DPY19L1 LRRC74A FEM1B MDGA1 PLK2 PARL NT5DC3 FAM20C C8orf82 ADAMTS15 KIAA0513 DVL3 IRX2 MRPS28 GHR PDE6A SRGAP3 TBPL2 RPS6KA4 LMF1 WBP1L TRIM55 ELMO3 LRRC26 MAPK15 NCOA6 AHNAK2 ZNF117 PPP2R3A TRAK1 SENP6 SYT15 PLAAT5 RHCG SLC38A10 CARTPT BBS10 SPC25 WDR45B SLC38A8 FBXW2 LHX1 PPTC7 ZMYM2 TPCN2 LARP4B SLC51A EIF2A ST6GAL1 ZNF34 MMP24 FGFR1 IL18 MEGF9 RBM5 SIDT2 UBXN7 AP2M1 MCHR1 SLC30A5 DIRAS2 HEY1 COBL FITM2 FIGN CCDC166 BRF1 FAM111B AAAS HLA-G DRC9 ASMT HCCS NKX6-3 TBC1D16 MAD1L1 CNOT12 SCD PRKCQ SNX31 GABPB1 RSAD1 SCARB1 LHFPL5 CHODL SALL4 ROR2 CXCR5 MBNL3 AMOTL1 TTC17 TIAM1 UVRAG GLI3 SERPINB6 MIOS SEL1L GNMT TBX10 GFPT2 UBIAD1 NFKBIZ ZNF460 TMEM268 PSMB2 VIRMA HERC4 VXN ELOA2 INHBC SLC35H1 HERC1 PPP1R15B GAL LRATD2 NRG1 PPME1 ZNF487 SPDL1 SLU7 ANKRD40CL HDAC9 SPTLC2 USP17L20 LRRIQ4 TBL1XR1 NPBWR1 KCTD2 ADAM32 C11orf24 SUPT3H ARRDC1 ASB8 TTC7B ZFAND4 RGL2 TBC1D3 NTM ULK2 RPN2 TENM2 TGFB3 EHBP1L1 PMS2 SRPRA MARK3 GLUL PURB YAF2 SFMBT2 ARSB KCNB2 ZNF768 ZNF639 EML2 BCL7A WDR72 LRRK1 LRRC31 FOLR1 SAMHD1 PSMA6 CDC27 FMNL2 LY6H NENF BCL9L POLDIP3 IER5L ALDH3B2 OSBP FRMD4A SLC27A4 CMIP LGI1 ADAM9 MARVELD1 CLIP1 CCND3 MUC20 C6orf62 CCDC178 ORC4 TSPAN14 FANCA CCDC127 TLE3 TEX44 PPM1H TMPRSS15 FCHSD2 ATP8B3 CIT ZNF703 AKAP1 PRKDC ECE2 ADAM11 FAM219B SPANXN1 ATP6V1G1 FSCN1 RBP1 KAT5 EXOSC4 TMEM40 SLA YTHDF3 SIRT6 SMIM19 GNB4 PAPSS2 RP1 SNTB1 RAB28 MCF2L2 PAFAH1B2 CBX8 KLF15 FGD5 ADCK2 GEMIN8 PPP1R16A GABRG2 ADGRB1 WDR55 SLC6A19 KLHDC1 MASP1 IL13RA2 PXN NDRG1 SPATA19 C16orf96 MTRR MLLT6 LRRC15 LRRC37A3 TTC1 BMP7 LDB1 ZNF416 ACOT6 NHERF1 KRT81 PACSIN3 CD99L2 ERI3 RBMS2 RD3 TBC1D3H IL3RA RPS6KA5 ZPLD1 FLNB NCAPD3 CTNND2 PRKCE RUMY4 HSD17B3 GET4 SIRAL1 SMOC1 TMEM38B ZNF251 MAPK7 LRRC1 WDR19 CNTN4 DDB1 COX6A1 NLGN1 GSS PKNOX1 PPDPF PCDHB8 FAM110B MYRF PIM3 PAX6 ZNF229 KLHL20 SMARCA4 DUOX1 ZFX KIAA0930 WDR53 GRIK4 PLEKHG4B EXOC4 CALM1 F8 DTD1 VDAC1 CEP19 EIF2S2 CEACAM1 NNMT MAGEB2 PPIAL4F DHTKD1 DAPK2 C9orf153 ITIH5 ZNF285 ZBTB42 VWA5B2 GTF3C5 CYTH3 ZNF598 MED12L GATAD2B FBLN2 EXOC6 TMC7 NBPF1 C11orf71 SLC12A5 OR2AT4 FRG1 SNAI1 ZIC3 LY96 SHOX PCOLCE2 HRH3 RHPN1 EMC2 FOXF1 CLMB PPP1R37 PSMD11 ARHGEF2 GPIHBP1 ABHD3 LPIN3 MSLN MAP2K7 SLC16A12 NTAQ1 ADAMTS8 LARGE2 SPATA3 VSX2 TPM3 BLNK MMEL1 SAMD8 IQSEC3 NPIPB3 MAFK ANAPC7 SPATA20 BAGE ZDHHC4 DCUN1D1 TRIP13 HTR3C MAP3K1 TRIO FGF18 EFCAB11 RHOF PYM1 AVPI1 LSG1 LDLRAD3 PTDSS1 ORAI1 DUSP22 EML1 PTPN9 RIMBP3C SCN4B GOLGA2 CPVL DDHD1 NCOA3 C3orf38 VIPR2 MRPS26 ZNF410 GRHL2 PLAT TSPAN11 KHDRBS2 NCBP2 KCNJ12 ALDH3A1 SHKBP1 DCAF4L2 KBTBD4 USP18 YBEY PRDM10 MAFB RND1 OR8B12 TMEM229B ATP6V1C1 SLC35F2 CAMK2B BACH1 KCNG1 FBXO32 CUL5 CCDC57 CHRFAM7A AR DLG5 SPATA31C2 MUC17 CD34 SNX19 SLC1A2 NBPF10 EPCAM ANKRD30BL ODF1 EIF2AK1 SLC47A1 NFE2L1 ERICH5 PPP2R5E HSD17B12 TGIF1 ABLIM3 GPR153 TNNT2 ARHGAP26 REEP3 PAMR1 SLC41A3 DLX4 TMEM65 TRIM49B IVD ASMTL HCK TGM5 ARHGAP39 CHRM2 SBNO2 PPIF KCNJ11 OC90 NAA40 TAF4B AHNAK ARF6 ST3GAL1 EPHA6 PPP2R2C ZFP41 P2RY6 PDGFA CSTPP1 INO80D INSYN1 PRIM2 PSMD14 PDCD6 CXorf51A C3orf70 ACOT1 PRRG4 AZIN1 DDN SMUG1 VSTM2L SELENOS ZNF469 ATG4C GCK RNF168 TOP6BL NUP210 DOP1B KCNK9 SPDYE3 ABT1 ZNF891 ERAL1 PDPK1 NAV2 APLP2 RNF114 SEMA3E BFSP1 RAF1 HDHD3 EFR3A B4GALNT3 USP13 NXPE2 FOXN3 ACACB DSP COX4I2 PRR20D LRP12 ANKRD30A MTA1 PRDM7 USO1 SLC16A3 DNAJC5 HAPSTR1 ANKLE2 SIK3 PCYT1A TRMT61A TRA2B ARFGEF2 CCNL1 TRAF1 PLAAT1 TP53TG3 TMEM116 NUDT12 RNF10 TFCP2 MATN4 SCAND1 TMC8 RHOBTB1 TDRD9 SEPHS2 HPS1 LRRC41 MECOM NRXN3 CAMK1D CHMP6 KDELR2 USP7 CIITA PYCR1 SPATA33 TMEM41A JAM3 GARIN2 RPAP1 PXMP4 KARS1 ASPHD1 IRF2BPL KRT40 FAM209A EXPH5 ANP32A OCLN MLF1 TIRAP KICS2 WNT9A TBC1D9B TULP1 MPP3 CLK4 SPAG16 VPS11 GNAS IQANK1 RMDN3 SCYL3 LIPH PHKG1 ALDH18A1 GPR52 FYTTD1 DHX32 FBXL6 CLCN7 CALML3 SYT7 RGS20 RNF169 LRP5 ACOT2 DORIP1 LCOR HBP1 ARMC12 ADGRF3 PIK3AP1 SOX14 GABARAPL1 SLC7A14 NPHS1 AMOTL2 RHOD MS4A15 CSF1R MRNIP TCF25 LARP1 CARD14 MAPK8 ALX4 KPNA1 HS3ST5 OXSR1 PAM16 CPSF1 EPHB3 EIF3CL MDM2 NCBP2AS2 CALN1 CDRT15 PLEKHD1 SPOP TCTN1 UTP3 COL9A3 KRT8 YY1 HSPB3 CNOT6 SPSB1 IQGAP2 TIMM8A ZNF385A TOP1 SLC68A1 EIPR1 LSAMP CCR4 SIPA1L1 ZNF595 WWC1 CNOT1 SOX11 FCHSD1 NUTM2A MAP3K13 KIF26A EP400 LHX4 MESD GPRIN2 KCTD20 KPNA4 ELFN1 TRPM2 GASK1A RSPH10B GTF2I STON2 PDE9A YLPM1 TOP1MT KIF16B TMOD3 EMC8 CPLX2 KDM8 COPS7A STK10 ATMIN SLC8A3 UBC C11orf86 CCDC59 NET1 C1QL4 ZCRB1 KIF20A CCT6B STARD10 UBE2V1 ZHX3 SCART1 EHF MYLK4 VPS13B PPP1CA OR4A5 TMEM120B KANSL1 NES SLC16A1 SLC38A4 KIAA0232 ANKRD11 HSD17B6 ARHGEF17 MRPS10 MARK1 SHB PPFIA1 ZDHHC17 REEP5 NAT10 BCL6 SORL1 SRP54 PCDHB13 PLEKHF2 ID4 KIF11 ZNF354C RAD51B ATL3 PFKFB3 GINS2 SUSD4 MANEA CPN2 DCAF15 DNAJB13 ATP11B TSPYL5 ZNF23 GNA12 FAH SLC2A13 PRLR PIK3R1 EIF3H NFYB ETS1 KCNE3 MATR3 MMRN2 VILL GRB10 CPLANE1 KHDRBS1 RNH1 ZNF618 DCP1B TRIM64 TRIB1 OR11H12 PPP1R15A INTS1 SLC6A3 MRPL13 ZBTB3 OGDH ASIC1 KAT8 CYC1 NUDT4 MIDEAS EIF2B5 RNF139 BRAP GRIP2 DEPDC4 FLI1 PTGR2 ASRGL1 SBK1 ATF6B CNNM4 ALG10B THBS1 EVL NTSR1 FAM193B ARIH1 TRIL TNRC6B CXCL12 NFKB2 CCDC90B ANO3 CRTAM VPS25 CYFIP2 KCNJ1 TMEM216 PUS1 USP28 PCBP2 HTT ZNF276 SDC2 PAK6 ANO1 PYGO1 CYP11B2 RB1CC1 RPUSD4 IGSF9B ZC3H18 TMEM50A KIFC1 BCAS4 PPP2CA ZBTB38 SP7 RRAS2 SYT8 CTCFL CD82 FLRT2 TMEM71 PPP1R14B PKD1L2 EXT1 CENATAC VCPIP1 THSD7A NOVA1 TSKU GREB1 EPPK1 KDM2B IQSEC1 CATSPERG PPP1R9B FAM43A PIK3CA
